Paper: PMC6629649
Source: Rummagene, which extracts columns of genes from supplementary tables. Genes are given as human symbols even where the study used another organism, and not in the table's order.

Column: 41598_2019_46734_MOESM2_ESM.xlsx-Table_S4_Core_DNA_Rep_Genes-Unnamed_0
Caption: chromosome segregation and DNA damage response is provided in the Supplementary Material (Supplementary Table **3**)  Supplementary Dataset 1
Genes (42): CDC45, CDC6, DNA2, FEN1, GINS3, GINS4, LIG1, MCM10, MCM2, MCM3, MCM4, MCM5, MCM6, MCM7, MCM8, MCM9, ORC1, ORC2, ORC3, ORC4, ORC5, ORC6, PCNA, POLA1, POLA2, POLD1, POLD2, POLD3, POLD4, POLE, POLE2, POLE3, POLE4, RFC1, RFC2, RFC3, RFC4, RFC5, RNASEH2A, RPA1, RPA2, RPA3
